Source: Rummagene, which extracts columns of genes from supplementary tables. Genes are given as human symbols even where the study used another organism, and not in the table's order.

Genes (2303): AAAS, AACS, AAMDC, AARS2, ABCA2, ABCA3, ABCA8, ABCB4, ABCB6, ABCB9, ABCC11, ABCC12, ABCC5, ABCC6, ABCC9, ABHD1, ABHD10, ABHD11, ABHD14B, ABHD2, ABHD4, ABHD5, ABHD8, ABI2, ACACB, ACAD10, ACAD9, ACADVL, ACBD3, ACD, ACER1, ACO1, ACO2, ACOT4, ACOT8, ACOX1, ACP1, ACTB, ACTG1, ACTL6B, ACTMAP, ACTR1A, ACTR1B, ACTR2, ACY1, ADAD2, ADAM15, ADAM18, ADAM22, ADAMTS5, ADCY6, ADD3, ADGRB2, ADGRE2, ADGRG3, ADGRL2, ADIPOR1, ADIRF, ADPRHL1, ADRA1D, ADRA2A, ADSS1, AFF3, AGBL3, AGBL5, AGPAT2, AGPAT3, AHCY, AHCYL1, AHDC1, AHNAK, AIF1L, AIG1, AJUBA, AK7, AKIRIN1, AKR1A1, AKR7A2, AKT1, AKT1S1, ALDH1A1, ALDH3B1, ALDH3B2, ALDH4A1, ALDH6A1, ALDH9A1, ALDOC, ALG10B, ALG12, ALG14, ALG5, ALKBH6, ALKBH7, AMFR, AMZ1, ANAPC11, ANAPC15, ANAPC5, ANGEL1, ANKAR, ANKFN1, ANKLE2, ANKRD30BL, ANKRD46, ANKRD50, ANKRD52, ANKRD9, ANP32A, ANTXR1, ANXA6, ANXA9, AP1M2, AP1S1, AP2A1, AP2M1, AP4M1, APEH, APEX1, APH1A, APH1B, APLF, APLN, APLP1, APOBR, APOE, APRT, ARAF, ARAP3, ARB2A, ARF3, ARG2, ARHGAP10, ARHGAP18, ARHGAP22, ARHGAP24, ARHGAP29, ARHGAP35, ARHGAP4, ARHGAP44, ARHGEF39, ARL1, ARL10, ARL15, ARL3, ARL4C, ARL4D, ARL6IP5, ARMC2, ARMCX2, ARMCX4, ARPC1A, ARPC1B, ARPC2, ARPC5, ARPP19, ARRDC1, ARSB, ARSD, ARSI, ARSK, ARVCF, ASB13, ASB6, ASF1B, ASH2L, ASL, ASPN, ASTN2, ASXL2, ATAD3B, ATF4, ATF6, ATF6B, ATG101, ATG4D, ATG9A, ATG9B, ATL3, ATP10B, ATP13A2, ATP13A3, ATP2B4, ATP5F1E, ATP5IF1, ATP5MC1, ATP5MC2, ATP5ME, ATP5MF, ATP5MG, ATP5PO, ATP6V0A2, ATP6V0D1, ATP6V1A, ATP6V1B1, ATP6V1B2, ATP6V1F, ATP8A2, ATP8B2, ATP8B3, ATP9B, ATRNL1, AUP1, AURKB, AVL9, AVPI1, AVPR1A, B3GAT3, B4GALT1, B4GALT6, B9D1, BABAM1, BABAM2, BACE1, BACE2, BAG6, BAIAP2, BAP1, BBLN, BBS1, BCAM, BCAP31, BCAS2, BCAS4, BCAT2, BCKDK, BCL2L1, BCL2L12, BCL2L13, BCL6, BCS1L, BDH1, BEND7, BICD2, BID, BIRC5, BLTP2, BLVRB, BNIPL, BOK, BOLA1, BOLA3, BOP1, BPGM, BRCC3, BRI3BP, BSCL2, BSND, BTBD1, BTBD6, BTD, BTG1, BTG3, C11orf68, C19orf53, C1QTNF6, C1orf198, C1orf210, C1orf56, C21orf58, C2CD2, C2orf76, C5AR2, C5orf24, C6orf47, C6orf89, C7, C8orf33, CA11, CA8, CAB39L, CACNA1A, CACTIN, CAD, CALCOCO1, CALCOCO2, CAMKMT, CAMTA1, CANX, CAPG, CAPN1, CAPN5, CAPN9, CAPNS1, CARD14, CARHSP1, CASK, CASP2, CATSPERT, CAV2, CBX2, CBX5, CCDC121, CCDC152, CCDC167, CCDC196, CCDC34, CCDC39, CCDC51, CCDC82, CCDC97, CCL25, CCNE1, CCNF, CCNI, CCSAP, CCT3, CCT7, CD109, CD151, CD1E, CD276, CD302, CD44, CD72, CD82, CD9, CD99, CDC37, CDC42BPG, CDC42EP3, CDC42SE1, CDCA7L, CDCA8, CDH19, CDIN1, CDIP1, CDK10, CDK14, CDK2, CDK2AP2, CDK4, CDK6, CDKAL1, CDKN2A, CDKN2D, CDS1, CDT1, CELSR1, CEND1, CENPA, CENPM, CENPW, CEP57, CEP57L1, CEP68, CEP89, CERK, CERS2, CERS6, CES1, CES2, CFAP126, CFAP206, CFAP52, CFAP53, CFAP97, CFHR3, CFL2, CGAS, CHAF1A, CHAF1B, CHD1L, CHIC2, CHID1, CHLSN, CHMP1A, CHMP2A, CHTF18, CHTF8, CIAO3, CIB2, CISD3, CKS2, CLASRP, CLCN3, CLDN12, CLDN14, CLDN3, CLDND1, CLIC3, CLK4, CLN6, CLN8, CLP1, CLPB, CLPP, CLTC, CLXN, CMBL, CMC2, CMTM4, CMTM6, CMTM7, CNIH1, CNIH2, CNIH3, CNIH4, CNN2, CNNM3, CNOT1, CNOT9, CNPPD1, CNPY2, CNPY4, CNTLN, CNTNAP3, COA3, COA4, COL12A1, COL21A1, COL4A5, COL4A6, COMMD7, COMMD9, COPA, COPE, COPG1, COPS6, COPS7A, COPZ2, COQ6, COQ8B, COQ9, CORO1B, COX15, COX20, COX5A, COX6A1, COX7C, COX8A, COXFA4, CP, CPA6, CPAMD8, CPEB3, CPLANE2, CPNE3, CPSF1, CPSF4, CPT1A, CPT2, CPVL, CRAT, CREB3, CREB3L2, CREBL2, CREG1, CRTAP, CRYGA, CSAD, CSHL1, CST3, CTAGE1, CTBP1, CTDSP2, CTSA, CTSB, CTSF, CUEDC1, CUEDC2, CUL9, CUTA, CUX1, CXCL14, CYB561, CYB561A3, CYB5B, CYB5D2, CYB5R3, CYB5R5, CYBRD1, CYC1, CYFIP1, CYFIP2, CYP19A1, CYP1A2, CYP26B1, CYP2C8, CYP2R1, CYP2W1, CYP39A1, CYP3A7, CYP51A1, DACH1, DACT1, DALRD3, DAOA, DBN1, DBNL, DBP, DCAF11, DCAF12, DCAF16, DCAF17, DCAKD, DCP2, DCTN1, DCTN3, DCTN4, DCTPP1, DCXR, DDAH2, DDB1, DDB2, DDI1, DDT, DDX11, DDX49, DDX51, DDX6, DECR2, DEDD, DEFB125, DELE1, DENND10, DEPDC1B, DERL2, DERL3, DESI2, DFFA, DGKE, DGKZ, DHCR24, DHCR7, DHFR, DHPS, DHRS1, DHRS13, DHTKD1, DHX34, DHX40, DIAPH1, DIP2A, DIS3L2, DKKL1, DLG5, DLL4, DMAC2, DMAC2L, DMKN, DNAAF10, DNAH3, DNAH6, DNAI4, DNAJB1, DNAJC12, DNAJC22, DNAJC30, DNAJC4, DNAJC9, DNASE1L1, DNASE2, DNM2, DNPH1, DOCK1, DOHH, DPAGT1, DPCD, DPH6, DPM2, DPM3, DPP7, DPY19L1, DPYSL2, DRC3, DRC7, DRC8, DSC2, DSCAML1, DST, DTD1, DTL, DTNB, DUS2, DUS4L, DUSP18, DUSP28, DVL2, DXO, DYNC1I1, DYNC2I2, DYNLRB1, E2F1, E2F2, EAF2, EBP, ECE2, ECH1, ECHDC3, ECI2, ECSIT, EDC3, EEF1A1, EEF1B2, EEF1D, EEF1E1, EEF1G, EEF2, EFCAB11, EFCAB6, EFHD1, EFNA5, EFNB2, EFS, EFTUD2, EGFR, EHD1, EHD2, EHF, EHHADH, EI24, EIF2B1, EIF3D, EIF3F, EIF3H, EIF3K, EIF3L, EIF4B, EIF4E2, EIF4EBP2, EIF5A, ELAPOR1, ELAVL3, ELF5, ELL, ELMO3, ELMOD2, ELOB, ELOVL1, ELOVL2, ELOVL5, ELOVL6, ELP3, ELP5, EMC3, EMC4, EMD, EML6, EMP2, ENOX1, ENTPD6, ENTREP1, EPB41L4A, EPHB3, EPHB6, EPN1, EPN3, EPOR, EPS8L2, ERAL1, ERBB2, ERBB3, ERCC1, ERG28, ERGIC1, ERGIC3, ERI3, ERO1B, ERP27, ESPL1, ESR1, ESR2, ESRP1, ESRP2, ESYT2, ETFB, ETHE1, ETNK2, EVA1B, EXD2, EXOC6, EXOC7, EXOSC3, EXOSC4, F11R, FA2H, FAABTP, FAAP100, FADS1, FAH, FAM110A, FAM117B, FAM120A, FAM162A, FAM168A, FAM168B, FAM20B, FAM24A, FAM89B, FAM9A, FANCE, FANCF, FANCG, FARP1, FASTK, FAT1, FAT2, FAU, FBH1, FBP1, FBRS, FBXL12, FBXL18, FBXL20, FBXL4, FBXO17, FBXO22, FCN1, FCSK, FDFT1, FDX2, FGB, FGD1, FGF18, FGFR4, FHIP1B, FIBP, FICD, FIG4, FIGN, FKBP10, FKBP15, FKBP4, FKBP8, FKBP9, FLNA, FLNB, FLOT1, FLT1, FLT4, FLYWCH2, FMN1, FMO5, FN3KRP, FOLR1, FOS, FOXD1, FOXM1, FOXRED1, FOXRED2, FPGS, FRAT1, FRMD4A, FRZB, FTL, FTSJ1, FUBP1, FUT6, FZD7, G3BP2, G6PC3, G6PD, GAA, GABARAP, GABRA3, GALE, GALNT6, GAMT, GANAB, GAS2L1, GATAD1, GATD3, GCAT, GCC1, GCN1, GET1, GET4, GFER, GFPT1, GFUS, GGA1, GGA2, GGCX, GGT1, GGTLC1, GINS2, GINS4, GJA1, GJB2, GJD3, GK5, GLA, GLIS2, GLMN, GLMP, GLS, GLS2, GLUD1, GM2A, GMCL1, GMDS, GNAI1, GNAI3, GNAO1, GNB1L, GNB2, GNB5, GNL3L, GNMT, GNPTAB, GNPTG, GNS, GOLGA2, GOLGA3, GOLGA6A, GOPC, GORASP1, GPAA1, GPALPP1, GPATCH3, GPATCH4, GPC4, GPLD1, GPN2, GPNMB, GPR137B, GPR37L1, GPR39, GPR52, GPR68, GPRASP1, GPS1, GPX3, GRAMD2A, GREB1, GREM1, GRHPR, GRIK3, GRIK4, GRK6, GRPEL1, GRPR, GRWD1, GSC, GSN, GSS, GSTM1, GSTM3, GSTM4, GSTO2, GSTT2, GTF2F1, GTF2H4, GTF2H5, GUCA1C, GUCD1, GUSB, H1-10, H1-2, H1-5, H2AJ, H2AZ2, H2BC15, H3-4, H3C11, H3C12, HABP4, HACD1, HACL2, HADH, HADHA, HADHB, HAL, HASPIN, HAUS4, HBE1, HCFC1R1, HDAC11, HDAC3, HDAC5, HDAC6, HDGFL3, HDLBP, HEATR4, HECA, HELB, HELLS, HEMK1, HERC4, HEXIM2, HEY2, HFE, HGSNAT, HHLA2, HIBADH, HIGD1A, HIGD2A, HIKESHI, HILPDA, HINT2, HJURP, HM13, HMCES, HMG20B, HMGA1, HMGCS2, HNMT, HOOK1, HOXB5, HOXD1, HP1BP3, HPCAL4, HS3ST1, HS6ST1, HSD11B1L, HSD11B2, HSD17B8, HSDL2, HSF1, HSPG2, HTR4, HTR6, HTRA2, HUWE1, HYDIN, IAH1, ICA1, ICAM2, ICOSLG, IDH2, IDH3B, IDH3G, IDNK, IDS, IFNG, IFT46, IFT54, IGF1R, IGF2BP3, IGF2R, IGFBP5, IGHMBP2, IGSF9, IKBKG, IL17RC, IL23R, ILDR1, IMP4, IMPA2, IMPDH1, IMPDH2, INCENP, INF2, ING4, INIP, INKA2, INO80B, INPP5A, INPP5J, INSIG2, INSR, INTS11, IP6K1, IPO4, IPO9, IPPK, IQCH, IQCN, IRF4, IRGQ, IRS4, IRX4, IRX5, ISCA1, ISOC2, ISYNA1, ITFG2, ITGAE, ITGAV, ITGB4, ITPK1, ITSN1, IVD, JAK1, JHY, JMJD4, JMJD8, JOSD1, JPH1, JPT1, JTB, KAT2A, KATNAL2, KATNB1, KBTBD4, KBTBD6, KCNA6, KCNIP4, KCNK6, KCNMB4, KCNS3, KCTD20, KDELR1, KDM4B, KHNYN, KIF1C, KIF26B, KIF3B, KIR2DL4, KLC4, KLF13, KLF15, KLF9, KLHDC3, KLHL20, KLHL21, KLHL27, KLHL34, KLHL41, KLRG2, KMT5C, KRCC1, KREMEN1, KRI1, KRT15, KRT71, KXD1, L2HGDH, L3MBTL4, LAGE3, LAMA3, LAMB2, LAMP1, LAMTOR1, LAMTOR5, LANCL1, LARP1B, LARP6, LARS1, LASP1, LBR, LCMT1, LCP2, LEMD3, LEPROT, LETM1, LETM2, LETMD1, LGTN, LHX2, LIM2, LIMS1, LLGL1, LLGL2, LMAN2L, LMF2, LMNB1, LNPK, LONRF2, LOX, LPCAT4, LPGAT1, LRCH4, LRIG1, LRP3, LRRC23, LRRC57, LRRC7, LRRC75B, LRRC8C, LRSAM1, LRTOMT, LSM1, LSM2, LSM3, LSM4, LSS, LTA, LTBP3, LUC7L, LYNX1, LYPLA2, LYRM2, LYZ, LZTS2, MACC1, MACROD2, MAD2L2, MAGEB18, MAGEB6, MAGED1, MAGED2, MAGEH1, MAN1A1, MAN2B1, MAN2C1, MANBAL, MAP1B, MAP2K2, MAP3K5, MAP3K6, MAP6D1, MAPK13, MAPK15, MAPK3, MAPKAPK3, MAPRE2, MAPT, MARCHF1, MARCHF8, MAVS, MAZ, MB, MBL2, MBOAT7, MBTPS1, MBTPS2, MCHR1, MCM2, MCM3, MCM5, MCM6, MCM7, MCOLN2, MCUR1, MDGA1, MDH2, MEA1, MED12, MED14, MED16, MEDAG, MEGF11, MEGF9, MEN1, MERTK, METTL15, METTL26, METTL27, MFAP2, MFF, MFSD6, MGAT4B, MGAT5B, MGMT, MICALL1, MICOS13, MIEN1, MIF4GD, MIPEP, MLEC, MLLT11, MLPH, MLYCD, MMAB, MMGT1, MMS19, MMUT, MOB1A, MOB3B, MOGAT2, MON1A, MON1B, MOS, MPI, MPND, MPP7, MPPED1, MPPED2, MPZL1, MRM2, MROH1, MRPL11, MRPL12, MRPL28, MRPL34, MRPL37, MRPL38, MRPL43, MRPL46, MRPL49, MRPL51, MRPL57, MRPS11, MRPS16, MRPS18B, MRPS24, MRPS27, MRPS34, MSRB1, MSRB3, MTARC1, MTARC2, MTBP, MTCH1, MTCL2, MTFP1, MTG2, MTLN, MTMR14, MTMR8, MUS81, MUTYH, MVD, MVK, MXD4, MYADM, MYBL2, MYBPC1, MYG1, MYO19, MYO1C, MYO3B, MYORG, NAA38, NAA50, NAAA, NAB2, NABP2, NADSYN1, NAGA, NAGK, NAGS, NANOS2, NAPA, NARS1, NAT2, NAT9, NAXE, NBEAL2, NCAM1, NCAM2, NCAPD3, NCAPH, NCAPH2, NCKAP5L, NCOA3, NCSTN, NDC1, NDFIP2, NDRG2, NDRG3, NDST4, NDUFA10, NDUFA13, NDUFA7, NDUFB11, NDUFB2, NDUFB5, NDUFB6, NDUFB8, NDUFB9, NDUFC1, NDUFS6, NDUFS7, NDUFS8, NDUFV1, NDUFV3, NECAB2, NECAB3, NECTIN1, NECTIN4, NEDD8, NELFCD, NELFE, NENF, NF2, NFS1, NHERF1, NICN1, NIPA2, NIPAL3, NIT1, NKD1, NKIRAS2, NLRP7, NLRX1, NME3, NMRAL1, NNT, NOC4L, NODAL, NOL6, NONO, NOP10, NOTCH2, NPC2, NPEPPS, NPHP1, NPM3, NPW, NPY1R, NPY5R, NR0B1, NR2F2, NR2F6, NREP, NRM, NSFL1C, NSG1, NSL1, NSMCE1, NT5DC2, NTF4, NTN1, NUBP2, NUCB1, NUDCD3, NUDT13, NUDT14, NUDT16, NUDT16L1, NUDT21, NUMA1, NUMB, NUP188, NUP43, OARD1, OAZ1, OAZ2, OBI1, OCEL1, ODAD2, ODAD3, OGDHL, OGFOD2, OGG1, OIP5, OPA3, OR10H2, OR3A1, OR51E2, ORC5, OSBPL10, OSBPL8, OSGEP, OSGIN1, OTOR, OXA1L, P2RY10, P2RY2, P3H4, P4HB, PABIR3, PACS1, PACSIN1, PACSIN3, PADI3, PAF1, PAFAH1B2, PAK4, PAK5, PAQR4, PARD3B, PARD6G, PARK7, PARVA, PARVG, PATJ, PAX4, PAXX, PBX1, PC, PCBD1, PCBP4, PCDH1, PCDHB13, PCDHB16, PCDHB3, PCDHB4, PCDHB5, PCED1A, PCP4, PCYOX1, PCYT1A, PCYT1B, PDCL2, PDE1A, PDE4D, PDE7A, PDHA1, PDHB, PDK2, PDLIM5, PDRG1, PDSS2, PDXK, PDZD11, PDZK1, PEA15, PEF1, PEG10, PELO, PEMT, PER1, PER3, PERP, PEX10, PEX14, PEX6, PFAS, PFDN6, PFKFB1, PFKFB2, PFKFB3, PFKFB4, PFKL, PFKM, PFN4, PGAM1, PGAP1, PGAP3, PGLS, PGM1, PGP, PGR, PGRMC1, PHACTR1, PHETA2, PHF8, PHGDH, PHKA2, PHKB, PHLDA1, PHLDA3, PHOSPHO2, PHPT1, PHYHIPL, PI4KA, PIAS3, PIGL, PIGM, PIGN, PIGO, PIGQ, PIGS, PIGT, PIGU, PIGV, PIGX, PIK3IP1, PIM2, PIMREG, PIP, PITPNM3, PITRM1, PKNOX1, PKP2, PLA2G6, PLAC1, PLAC9, PLCD3, PLCH2, PLCXD1, PLD2, PLD3, PLEC, PLEKHA1, PLEKHA3, PLEKHB2, PLEKHG3, PLEKHH1, PLEKHH3, PLEKHO2, PLIN3, PLK1, PLP2, PLPP4, PLPP5, PLPPR2, PLSCR3, PLTP, PLXND1, PMEL, PMEPA1, PMF1, PMVK, PNISR, PNKD, PNMA2, PNPLA2, PNPLA4, PNPLA6, POFUT1, POLD2, POLD4, POLE4, POLQ, POLR1B, POLR2E, POLR2I, POLR2L, POLR3H, POMGNT1, POMK, POMT1, PON2, PORCN, POU3F4, PPCDC, PPIA, PPIL2, PPM1G, PPM1M, PPOX, PPP1CA, PPP1R11, PPP1R13L, PPP1R35, PPP3CA, PPP3CB, PPP4C, PPP4R2, PPP4R3B, PPP6R2, PPT2, PQBP1, PRAC1, PRADC1, PRAF2, PRDX2, PRDX5, PREB, PRELID1, PREX1, PREX2, PRG2, PRIM1, PRKAA2, PRKAB2, PRKAR2A, PRKCE, PRKCSH, PRKCZ, PRKRA, PRMT2, PRNP, PROC, PROM2, PRPF18, PRPF38A, PRPF6, PRPF8, PRR11, PRR13, PRRG2, PRRG3, PRSS33, PSAP, PSENEN, PSG3, PSMB3, PSMB6, PSMC3, PSMD11, PSMD2, PSMD8, PSRC1, PTBP1, PTGDS, PTGER3, PTGES, PTGR1, PTGR3, PTK6, PTOV1, PTPDC1, PTPRCAP, PTPRF, PTPRS, PURG, PVR, PXMP2, PXMP4, PXN, PYCR1, PYCR2, PYCR3, PYGB, QSOX1, R3HDM4, RAB13, RAB17, RAB1B, RAB2A, RAB31, RAB33B, RAB34, RAB3B, RAB3D, RAB40C, RABL6, RACK1, RAD1, RAD23A, RAD52, RAD54L, RALGAPA2, RALY, RANBP9, RAP2A, RAPGEF2, RARB, RARS2, RASIP1, RASL11A, RASL11B, RASSF7, RB1, RBBP9, RBM10, RBM12B, RBM14, RBM15, RBMS2, RCBTB1, RCC1L, RCCD1, RCL1, RDH10, RDH12, RDH5, RECQL4, REEP4, REEP6, REG4, RER1, RETREG2, REXO2, RFPL1, RFX2, RFX3, RFXANK, RGL1, RGL3, RHBDD2, RHBDF1, RHBDL2, RHOBTB3, RHOC, RHOD, RIMBP2, RITA1, RNASEH2A, RNASEH2C, RNASEK, RNF10, RNF123, RNF125, RNF141, RNF157, RNF167, RNF187, RNF26, RNF40, RNFT1, RNFT2, RNPEP, RNPEPL1, ROM1, ROMO1, ROPN1, RP1, RPA2, RPA3, RPAP1, RPL10, RPL10A, RPL11, RPL12, RPL13, RPL13A, RPL17, RPL18, RPL19, RPL22, RPL23A, RPL24, RPL27, RPL28, RPL3, RPL30, RPL32, RPL36, RPL37A, RPL4, RPL6, RPL7A, RPL8, RPLP0, RPLP1, RPLP2, RPP25L, RPRD1A, RPS10, RPS11, RPS14, RPS15, RPS16, RPS17, RPS19, RPS2, RPS23, RPS24, RPS25, RPS27A, RPS28, RPS3, RPS3A, RPS4X, RPS5, RPS6, RPS6KA1, RPS6KB2, RPS8, RRAD, RRM1, RRM2B, RS1, RSL1D1, RSRC1, RTCB, RTF2, RTL10, RTL8A, RTN2, RTN3, RTN4, RUSF1, RXFP2, S100A1, S1PR5, SACK1H, SAFB2, SAMD10, SAP30BP, SAP30L, SART1, SASH1, SAYSD1, SBF1, SCAMP3, SCAND1, SCAP, SCD, SCNN1A, SCRIB, SCRN1, SCRN3, SDC2, SDF2L1, SDHA, SDR39U1, SEC11A, SEC13, SELENBP1, SELENON, SELENOT, SEMA3E, SEMA3F, SEMA4A, SEMA4G, SENP8, SEPTIN3, SEPTIN8, SEPTIN9, SERINC3, SERP1, SERPINA1, SERPINA6, SESN2, SETD6, SF3B2, SF3B5, SFI1, SFT2D2, SFXN3, SGCE, SGO2, SGSM3, SH2B1, SH3BGRL, SH3BP2, SHARPIN, SHISA4, SHKBP1, SHMT1, SHMT2, SIAE, SIAH3, SIDT2, SIGMAR1, SIN3A, SIRT2, SKA1, SKIC2, SKIC8, SLC10A2, SLC10A7, SLC12A1, SLC12A4, SLC12A6, SLC15A1, SLC17A3, SLC19A1, SLC1A2, SLC22A17, SLC22A9, SLC24A3, SLC25A1, SLC25A10, SLC25A11, SLC25A15, SLC25A19, SLC25A22, SLC25A23, SLC25A24, SLC25A27, SLC25A39, SLC25A46, SLC25A5, SLC25A6, SLC26A11, SLC28A1, SLC29A2, SLC2A11, SLC2A4RG, SLC30A1, SLC30A4, SLC31A2, SLC35A2, SLC35A3, SLC35A4, SLC35B2, SLC35E1, SLC35E3, SLC35F6, SLC36A4, SLC37A4, SLC38A1, SLC38A10, SLC38A3, SLC38A4, SLC39A13, SLC39A3, SLC39A7, SLC39A8, SLC39A9, SLC44A2, SLC46A1, SLC47A1, SLC48A1, SLC49A4, SLC4A2, SLC52A2, SLC5A12, SLC6A11, SLC6A12, SLC6A2, SLC71A2, SLC75A1, SLCO4A1, SLFN11, SLITRK6, SMARCA2, SMARCA4, SMARCB1, SMCO4, SMDT1, SMG9, SMIM14, SMIM19, SMIM7, SMPD1, SMPD2, SMPDL3B, SMPX, SMTN, SNCA, SND1, SNF8, SNRPA, SNRPN, SNTA1, SNX10, SNX13, SNX17, SNX21, SNX22, SNX24, SNX30, SNX8, SOBP, SORBS2, SORL1, SORT1, SOS2, SOX15, SP4, SPAG5, SPAG7, SPAG9, SPAM1, SPATA20, SPATA33, SPATS1, SPDEF, SPMIP5, SPOCD1, SPRYD3, SPSB3, SPTBN1, SPTBN2, SPTLC2, SQLE, SRC, SRD5A1, SRD5A3, SREBF2, SREK1, SRM, SRPK1, SRSF11, SSBP4, SSNA1, SSR1, SSR3, SSR4, SSRP1, SSX1, ST3GAL2, ST3GAL3, ST6GALNAC4, ST6GALNAC6, STAM, STAMBPL1, STARD10, STARD13, STARD3, STC1, STIMATE, STK11, STK32C, STK36, STOML1, STRAP, STRN, STS, STT3A, STUB1, STX10, STX3, STX5, STXBP5L, STYK1, STYX, SUCLG2, SUDS3, SUFU, SULT2B1, SUMF2, SUN2, SURF1, SUSD3, SUZ12, SV2C, SVIP, SWI5, SYK, SYNE4, SYNGR1, SYNGR2, SYT12, SYT9, TACC3, TADA2A, TADA3, TAF1C, TAF5, TAF6, TAF6L, TARS2, TBC1D13, TBC1D16, TBC1D21, TBC1D28, TBC1D31, TBC1D8, TBCD, TBL1Y, TBL3, TBR1, TBX18, TBXA2R, TBXAS1, TCEAL3, TCF19, TCTA, TDRP, TEAD1, TECR, TECRL, TENM1, TENT5D, TERF1, TERF2IP, TEX26, TEX261, TEX264, TEX9, TFF3, TFRC, TGFA, THAP10, THBS1, THEM6, THOP1, THRA, TIMM10, TIMM17B, TIMM21, TIMM29, TIMM44, TIMM8A, TINF2, TIRAP, TK1, TKFC, TKT, TLCD1, TLE2, TLX3, TM7SF2, TMBIM6, TMC4, TMC6, TMCC3, TMCO1, TMCO5A, TMCO6, TMED10, TMED2, TMEM106C, TMEM108, TMEM11, TMEM116, TMEM120A, TMEM126B, TMEM134, TMEM139, TMEM144, TMEM147, TMEM14B, TMEM167A, TMEM179B, TMEM18, TMEM183A, TMEM185A, TMEM208, TMEM222, TMEM229B, TMEM230, TMEM237, TMEM245, TMEM25, TMEM253, TMEM258, TMEM39B, TMEM54, TMEM61, TMEM67, TMEM79, TMEM9, TMEM94, TMPO, TMPRSS11D, TMPRSS13, TMPRSS3, TMT1A, TMTC2, TMTC3, TMTC4, TMUB1, TMUB2, TMX4, TNFAIP1, TNFRSF12A, TNFRSF1B, TNIK, TNPO2, TNPO3, TNS2, TOGARAM2, TOMM22, TOMM40L, TOP3B, TOR1AIP2, TOR2A, TOR3A, TOX4, TP53BP1, TP53INP1, TPBG, TPD52L1, TPGS2, TPI1, TPM3, TPM4, TPP1, TPRG1L, TPT1, TRAF3IP2, TRAF4, TRAF7, TRAIP, TRAK1, TRAK2, TRAM1, TRAPPC1, TRAPPC2L, TRAPPC6A, TRAPPC9, TREX2, TRIM2, TRIM26, TRIM41, TRIM69, TRMT112, TRMT2B, TRPM3, TRPT1, TSC2, TSC22D2, TSEN54, TSGA13, TSPAN12, TSPAN13, TSPAN14, TSPAN17, TSPAN3, TSPAN31, TSPAN5, TSPO, TSPYL1, TSSK6, TTC17, TTC39A, TTL, TTLL1, TTLL12, TTLL5, TTYH3, TUBA1A, TUBA1B, TUBA1C, TUBB, TUBG1, TUBG2, TUFM, TUSC1, TUT1, TWF1, TWF2, TWSG1, TXN2, TXNRD2, UBA52, UBALD1, UBE2D2, UBE2I, UBE2T, UBE3A, UBE3D, UBE4B, UBFD1, UBL7, UBQLN4, UBXN6, UCHL1, UCK1, UCN3, UGGT1, UGT8, UHMK1, UHRF1, UNC119, UNC45A, UNG, UPK3B, UPP2, UQCC2, UQCC3, UQCRC1, UROD, UROS, USE1, USP13, USP5, UTRN, VAMP1, VAMP3, VAMP7, VARS2, VASH2, VAT1, VEPH1, VGLL1, VKORC1, VMA12, VMA22, VNN2, VPS16, VPS25, VPS45, VPS52, VPS53, VPS9D1, VTCN1, VTI1B, VWA1, WARS2, WDCP, WDR13, WDR18, WDR20, WDR24, WDR31, WDR4, WDR54, WDR55, WDR6, WDR64, WDR83OS, WDR90, WDR97, WFS1, WIPI1, WNK1, WNT9A, WRAP53, WSB2, WTAP, WTIP, WWC3, XCL1, XG, XPNPEP3, XRCC5, XTBD1, YBEY, YDJC, YES1, YIF1A, YIPF2, YIPF3, YIPF5, YPEL2, YY1, ZBTB40, ZBTB6, ZC3H10, ZC3H11D, ZC4H2, ZDHHC16, ZDHHC18, ZDHHC19, ZDHHC24, ZDHHC3, ZDHHC5, ZER1, ZFAND2B, ZFP36, ZFP36L2, ZFPM1, ZFYVE19, ZFYVE27, ZHX3, ZMAT5, ZMIZ1, ZMYND10, ZNF124, ZNF185, ZNF227, ZNF264, ZNF282, ZNF287, ZNF326, ZNF385B, ZNF404, ZNF430, ZNF44, ZNF467, ZNF471, ZNF483, ZNF526, ZNF536, ZNF569, ZNF587, ZNF595, ZNF614, ZNF621, ZNF652, ZNF655, ZNF668, ZNF672, ZNF709, ZNF71, ZNF789, ZNF836, ZNHIT1, ZNHIT3, ZSCAN2, ZSCAN9
Column: ijms-13-06352-s001.xls-down-regulated_gene_list-Revealing_the_Anti-tumor_Effect_of_Artificial_miRNA_p-27-5p_on_Human_Breast_Carcinoma_Cell_Line_T-47D

Paper: PMC3382822
